Paper: PMC6369137
Gene lists read by software from the paper's tables and supplementary files (Rummagene). Names were converted to human gene symbols, whatever the organism studied; row order is not kept.

Column: mmc1.xlsx-Sheet1-Unnamed_6
Caption: followed, corroborating the tumor-suppressive role of miR-29 through targeting DNMT3s in other cancer contexts (**Table S1**)  Document S1. Table S1
Genes (44): CCNE1 CD276 CTNND1 PDPN SNAI1 HDAC4 FOXM1 SP1 TCL1A SPIN1 LAMA2 PPM1D NMI LAMC1 SETDB1 TET2 RAN COL1A1 CDC42 TNFAIP3 DNMT3A CDC7 IGF1 CCR6 TET1 ATP1B1 YY1 IGF1R LOXL2 ID1 ADAM12 RNASEL CDK6 KLF4 VEGFA MCL1 ITGB1 TIAM1 BBC3 MMP2 MUC1 PSME4 DNMT1 FHIT
